Paper: PMC10764469
Source: Rummagene, which extracts columns of genes from supplementary tables. Genes are given as human symbols even where the study used another organism, and not in the table's order.

Column: 13577_2023_Article_1003.nxml--Gene
Caption: driver genes in databases and the literature and screened out known driver genes in CBC**3**  Results of screening for known driver genesPREX2KDM6APTPRCLTBP1EBF1DSTEEF1A1CARD11AMPHTRIM24PDCD1LG2MAPK8IP1ZBTB16KRASMGATP53ZNF521TSHZ3DMD
Genes (19): AMPH, CARD11, DMD, DST, EBF1, EEF1A1, KDM6A, KRAS, LTBP1, MAPK8IP1, MGA, PDCD1LG2, PREX2, PTPRC, TP53, TRIM24, TSHZ3, ZBTB16, ZNF521
